Paper: PMC8045670
Source: Rummagene, which extracts columns of genes from supplementary tables. Genes are given as human symbols even where the study used another organism, and not in the table's order.

Column: v1.xml-Table_1-Nearest_Gene
Genes (15): AOPEP DENND1A FSHR HMGA2 INSR KRR1 LHCGR MAPRE1 PLGRKT SOD2 THADA TOX3 WWTR1 YAP1 ZBTB16
